Paper: PMC9451658
Gene lists read by software from the paper's tables and supplementary files (Rummagene). Names were converted to human gene symbols, whatever the organism studied; row order is not kept.

Column: Table_2.XLSX-Host_proteins-Table_S2_GO_and_KEGG_enrichment_analysis
Caption: enrichment analysis on seven host proteins ARPC5, CAPG, DAB2, OAS1, PARP9, RPSA, and VBP1 (**Supplementary Table S2**)  Click here for additional data file
Genes (7): ARPC5 RPSA CAPG VBP1 PARP9 DAB2 OAS1
